Gene lists read by software from the paper's tables and supplementary files (Rummagene). Names were converted to human gene symbols, whatever the organism studied; row order is not kept.

Genes (20): ARHGEF26, CABLES1, CHDH, EYA2, FAM107A, GPAM, GRAMD1C, HEPACAM, KANK1, MLC1, MYO10, PAX6, PBXIP1, SLC25A18, SNTA1, SOX2, STON2, SZRD1, TMT1A, TNS3
Column: ACEL-23-e14044-s001.docx-1-Gene

Genes (17): ARHGEF26, CABLES1, CHDH, FAM107A, GRAMD1C, HEPACAM, KANK1, MLC1, MYO10, PBXIP1, SLC25A18, SNTA1, SOX2, STON2, SZRD1, TMT1A, TNS3
Column: ACEL-23-e14044-s001.docx-2-Proteins

Paper: PMC10861197
